Paper: PMC8400357
Source: Rummagene, which extracts columns of genes from supplementary tables. Genes are given as human symbols even where the study used another organism, and not in the table's order.

Column: pharmaceutics-13-01170.nxml--Markers_Expressed_by_Activated_1
Caption: cytokines and mediators such as TNF-α, interleukins, MCP-1, cyclophilin A, CD-36, and LOX-1 [83] (**Table 1**)  Markers expressed by activated macrophages and endothelial cells during early and late stages of plaque formationVCAM-1FibrinogenMCP-1MPOCD14CD16CCR2Inflammatory markersCRPTNF-αIL-18
Genes (6): CRP, MPO, IL18, CCL2, CD14, CCR2
